Paper: PMC8244521
Source: Rummagene, which extracts columns of genes from supplementary tables. Genes are given as human symbols even where the study used another organism, and not in the table's order.

Column: neur.2020.0063.nxml--Cytokine
Caption: qPCR, including bone morphogenetic protein-10, EGF, FGF-4, FGF-7, interleukin (IL)-3, IL-6, and secreted phosphoprotein-1 (**Table 3**)  Average Relative Values of Cytokines in the Cerebral Cortex at 48 h after CHIBMP6BMP10COX2END1EGFEPOFGF4FGF7GALANINGFAPIGF1LIGF1RIL1AIL6NT3SPP1VEGFA
Genes (14): BMP6, VPS11, BMP10, FGF4, GFAP, VEGFA, IGF1R, IL6, SPP1, EPO, MT-CO2, FGF7, EGF, IL1A
